Paper: PMC12097094 (part 1 of 2)
Gene lists read by software from the paper's tables and supplementary files (Rummagene). Names were converted to human gene symbols, whatever the organism studied; row order is not kept.

Column: ADVS-12-2408420-s002.xlsx-Curated_Gene_fusions-Mitelman_gene_fusions
Genes (131): PIM1, CPSF6, HMGA2, BCL11B, TAF15, PLK5, CLTC, IKZF1, LIFR, ZNF384, DBX1, PICALM, ATF7IP, TRB, ZCCHC7, SS18, UAP1, FGFR3, BCR, H2AX, ING4, SMARCA2, ASPSCR1, CNTRL, NUP214, FGFR1, BCL2, ZMYND11, MYC, RCSD1, ETV6, WWTR1, SERINC3, RIC3, PML, LCP1, LMO1, PDE9A, PAX7, PAX5, RUNX2, KAT6A, EP300, MNX1, CDKN1A, TRA, CIITA, WDR6, NDST2, AHRR, TBL1XR1, NT5C2, CEP43, SRSF3, KMT2A, AIF1L, MYH6, EWSR1, CDKN2A, ATF6, LMO2, SNX2, NOP2, PARD6B, RPN1, CCDC6, TLX1, SLC44A1, MLF1, NKX2-5, PCM1, NPM1, NSD1, ZBTB20, FOXP1, RUNX1, WDR18, COL6A3, LMAN2, AFF1, SEC31A, TAL1, CCND2, SQSTM1, CRTC1, THRAP3, DAZAP1, SFPQ, BCL6, TFE3, PRRC2B, DEK, TLX3, FBRSL1, MYH9, NUP98, MYB, ETS2, TRD, HSP90AA1, PAX8, ERG, MBTD1, CHIC2, TCF3, PAX3, COL1A1, MEF2D, AHI1, ZMYM2, NSD2, PLEC, IGH, FIP1L1, INPP5D, CREBRF, SYNRG, MN1, ZBTB16, STIM1, FUS, NKX2-3, CBFA2T3, IL3, ZMIZ1, JAZF1, MLLT10, LPAR5, CREBBP, YWHAE, FNDC3B

Column: ADVS-12-2408420-s002.xlsx-Curated_Gene_fusions-Unnamed_1
Genes (204): PRDM16, TSHZ2, TLX1, MYH11, PRKCA, KMT2A, ERVW-1, BCL2, MLLT1, NSD1, CD48, WT1, EED, H1-10, BCL11A, NECTIN2, JAK2, RARG, ZMYM2, MRTFB, HOXA13, NKX2-5, PPP2R1B, ELN, EBF1, NCOA2, HOXD11, MBTD1, NUFIP1, ARHGDIB, GATA1, MAML1, SFPQ, FUS, HOXD13, HOXC13, ID4, ABI1, CSF1, ETV6, BCL11B, AFF4, RAD51B, PDGFB, LHX4, FLT3, SYK, TRB, RARA, FLI1, RPL8, SUGP2, RALGPS1, ZCCHC7, NT5DC2, FOXP1, SERINC3, ELL, CREB1, ATF7IP, CEBPD, DAZAP1, IL3, NUTM2B, BCL9, MYC, HOXA9, LMO1, MYO1F, LEUTX, RUNX1, PLAG1, IGF2BP1, FGFR3, IGL, ATN1, PDGFRA, GPR34, ZFYVE19, NFIB, ERG, ABL1, FOXO4, VWF, CIITA, SSX1, CEP170B, DDX47, NOTCH1, MYB, ARHGAP26, NUP214, MRPL21, BCR, SSX2, PLPP3, FCGR2B, POU1F1, MLLT3, MALT1, ZNF384, NDC1, CAMTA1, CACNA1C, CCND1, LPP, ZMYND11, DDIT3, RUNX1T1, FOXO1, PBX1, TCF12, NPM1, TFE3, MLLT6, MAML2, AFF1, IGH, SUZ12, WWOX, CLCA2, EPS15, ACSL6, NCOA5, PSIP1, CRLF2, CREB3L2, MTCP1, ALK, BCL10, USP42, TAL1, ARNT, GALNS, CREBBP, CEBPB, TOP1, AK7, PAPOLA, TLX3, DDX6, GOT1, WDR18, CCND2, BMI1, AUTS2, CEP164, MLLT11, OLIG2, CHIC2, NUTM2E, XKR3, FGFR1, ATF1, CCND3, CDKN2A, VAV1, CEBPG, HOXC11, PIM1, HLF, CEBPA, RANBP17, MECOM, TAF15, USO1, IRF4, SARNP, USP6, CENATAC, PRPF38A, LMO2, KAT6A, MLLT10, H2AX, HOXA11, USP10, PFDN4, GAS7, LNP1, SH3GL1, ZBTB5, CBFA2T3, MAF, BCL3, NUP98, PDGFRB, PAX5, EPOR, MLF1, BCL6, MEF2D, GOLGA3, TCF3, FBRSL1, TRD, MATR3, EP300, NEBL, TRA, SPIB, PICALM, CDK6, PPARG

Column: ADVS-12-2408420-s002.xlsx-Curated_Gene_fusions-COSMIC_gene_fusions
Genes (143): COL1A2, LPP, CDH11, ASPSCR1, CTNNB1, RGS22, FOXO1, CIC, CD74, TFE3, CLIP1, SEC31A, PRKAR1A, EPS15, CARS1, MSN, NPM1, YWHAE, THRAP3, MLLT3, DDIT3, NTRK3, TRIM24, EIF3K, SS18, MLLT1, CDKN2D, CEP89, GOLGA5, TET1, PAX3, HOOK3, ACTB, JAZF1, GMDS, TFG, TOP3A, KLK2, CREBBP, TPM3, TAF15, TADA2A, TCF12, MN1, EPC1, CREB3L2, ZCCHC8, PAX7, GLI1, ATF1, MAML2, SFPQ, PWWP2A, FRYL, QKI, PRCC, MEAF6, OMD, NDRG1, SHTN1, PPFIBP1, BCR, CRTC1, ESRP1, TRIM27, PAX8, NFIA, HMGA2, RET, ZC3H7B, KLC1, TPR, ZSCAN30, ACSL3, SSX1, UBE2L3, LRIG3, SSBP2, ACTN4, MBTD1, SQSTM1, TRIM33, MAPRE1, FHIT, KMT2A, SLC45A3, TPM4, NUP98, YY1, DAB2IP, HIP1, ETV6, HERPUD1, COL1A1, RELCH, NR4A3, MYO5A, GAS7, TCF3, AGTRAP, RUNX1, FGFR3, BRD3, PML, FUS, FCHSD1, KIF5B, TP53, SLC34A2, MYB, LIFR, ABI1, ERC1, LSM14A, AFF1, TMPRSS2, CLCN6, KTN1, CLTC, NFATC2, EWSR1, PCM1, RAD51B, BRD4, SDC4, GATM, PLAG1, NTRK1, JAK2, RAF1, CENPK, ATG4C, IRF2BP2, RNF130, LASP1, CRTC3, CNBP, ALK, EZR, SLC3A2, SS18L1, SSX2, VCL

Column: ADVS-12-2408420-s002.xlsx-Curated_Gene_fusions-Unnamed_4
Genes (135): KNL1, RARA, NTRK1, RET, COX6C, NFATC1, ROS1, MLLT1, PPARG, SUZ12, NUTM2A, TAF15, TOP3A, TFE3, PHF1, SSX1, ABI2, BCOR, PLAG1, ZFYVE19, ABL1, NUTM2B, PCM1, MLLT10, RAF1, NTRK2, CCNB1IP1, EWSR1, FEV, FOXO1, SARNP, MAML2, ZNF444, FBXO38, NTRK3, FOXO4, PBX1, TET1, EPS15, ALK, SH3GL1, TRIM33, ZNF384, EZHIP, KRAS, ESRP1, GOLGA5, RUNX1T1, AFDN, KDM5A, CT45A2, ATF1, RAD51B, FLI1, CDX1, CREB3L2, SSX4, DDIT3, LHFPL6, FRYL, ELL, CREB3L1, MN1, MYO1F, GPHN, NRG1, PDGFB, SORBS2, WT1, CREBBP, TFG, NFATC2, ETV6, NCKIPSD, ACTN4, YY1, DAB2IP, EBF1, MYB, LPP, BRAF, KMT2A, MLLT11, PRCC, SP3, POU5F1, CEP170B, PDE8B, SMARCA5, ABI1, SS18, MSN, ETV5, EP300, JAK2, AFF3, MLLT6, PAX3, NUTM1, HMGA2, GAS7, AFF4, MLLT3, MAPRE1, CTNNB1, PDS5A, FHIT, NR4A3, CYP39A1, WDFY2, AFF1, EHF, GLI1, FOXO3, SSX2, PDGFRB, ETV1, USP6, SYCP1, CREB1, ETV4, ARHGAP26, MAST1, CIP2A, NFIB, FUS, ACTB, CRTC1, RUNX1, ERG, LASP1, ERBB4, ASPSCR1, NCOA2, BAIAP2L1

Column: ADVS-12-2408420-s002.xlsx-Curated_Gene_fusions-ChimerPub_gene_fusions
Genes (472): EPC1, TET1, TTR, ARID1A, ZEB2, MAN2A1, TLX3, TIAM1, NABP1, RAC1, BCAS1, IMMP2L, ASPSCR1, LACTB2, ELL, EIF2AK3, HERC1, CIC, EGFR, BCAS3, ZBTB16, ZMYND8, PML, RUNX1, ACTG1, IRF4, DDX3X, TRIP11, YWHAE, UBR5, CTNNB1, DDX1, DDIT3, ARMC10, VTI1A, TAL1, COL6A1, TPD52L1, AQP2, CDKN2D, KDM2A, RBM10, MS4A4A, RRAGB, PAX5, SLC34A2, MCM4, PIEZO2, EGF, IGH, TFE3, FGFR1, EXOC6B, ACTB, LDLR, WWTR1, TCF12, LEO1, RASSF1, STAT5B, KIF13B, NONO, EPCAM, EWSR1, RPS6KC1, MKRN1, PAX3, ZCCHC8, BMPR1B, RBM15, ACBD5, VGLL4, TNS3, GTF3C2, MYO5A, SLC45A3, LIFR, GREB1, NSD1, RARA, MEMO1, A2M, CXXC4, MYO18A, TFG, DHX35, SFPQ, ZDHHC5, NEBL, SS18, DISP1, TSPAN4, CCDC28A, RPN1, DGKI, TOM1L2, NDRG1, DDX5, GTF2I, PLAG1, FOS, POLA2, ZMYM4, EIF2AK1, CANT1, IRX2, CTLA4, LRP1, RABGAP1L, HOXC13, ITGB2, PRLR, CAMTA1, TPR, HOOK3, VCL, VGLL2, MLLT10, CLIP4, RSPO2, DCTN1, STAT3, CD74, GOLGB1, KIF5B, BIRC3, ZC3HAV1L, EXOC4, GFPT1, ITK, SND1, SSBP2, NKX2-1, SET, RET, STIP1, KAT6A, ZMYM2, VAV1, PRCC, SSX2, NRIP1, TRA2B, CREBBP, ZFPM2, HSPA8, BIRC6, APOBEC3G, PTPRC, GIT2, HTR4, LY75, GOPC, NIN, LCP1, FN1, SS18L1, CLIP1, MYH13, EXPH5, OR51E2, BCL11B, YPEL5, PRKAR1A, COL14A1, LMNA, CAPZA2, ARHGEF12, MLLT3, FGFR2, PRKG2, R3HDM2, ATP2B4, FAM133B, HAS2, FNDC3B, JAZF1, QKI, CRTC3, SERPINE1, PPM1B, PLEKHG3, CDC7, BRD4, TPM3, SENP6, TPM4, TCEA1, OSBPL9, E2F1, CEBPE, DAZAP1, HOXA9, NOP2, RBM6, PAX8, CEP43, CCDC6, EZR, RANBP2, LRP5, DTL, NFIC, PPFIBP1, MYC, COL6A3, NDE1, LAMTOR1, RNF43, NFKB1, TBL1XR1, MYH9, MLLT1, AKAP13, CHTOP, ZFTA, CDK6, MED13, NBAS, CCDC88C, NOTCH2, YAP1, BEND5, MME, CD274, RCC1, RAD51B, TRB, BIN1, FOXO1, ZMIZ1, USP9Y, ABL1, RUNX2, HIP1, SRF, FIP1L1, ETV6, NCOR1, GPX4, TMPRSS2, SLC45A2, SH3PXD2A, SMOC2, AGK, EXOSC1, MYB, BRAF, FOXP1, SULF2, LUC7L3, CRTC1, DMXL2, BCAS4, NUP98, LCT, STRN, DTX2, SEC16A, MALT1, PPP1R1B, SH3KBP1, SCNN1A, CBFB, MEF2D, BAG4, ITPR2, CEACAM7, IKZF2, FGF3, SPTBN1, ARID1B, BLNK, ATG7, BCL6, ZC3H7A, EML1, PITRM1, SQSTM1, AFAP1L2, HTN3, ABL2, TP53BP1, TOP2B, CRYL1, CEP85L, GAB1, POR, ZNF207, XPO1, RCSD1, MACROD1, CCND1, COG5, EBF1, RAF1, NPC1, KLC1, TMEM178B, YY1, MSN, ACE, SDC4, KMT2A, PMEL, EP300, AHRR, MAP4K3, SLC44A1, HIC1, ESR1, MNX1, SNX2, ESRP1, EHD1, OFD1, KLK2, KIAA1549, CSF3R, BCL2, TCF3, ANKRD28, BRD3, USP15, KCNMB4, NUP160, CXCR4, KDR, PICALM, PAFAH1B1, CREB3L2, IRF2BP2, DISC1, BCOR, TAF1, PRDX1, CYP11B1, IKZF1, MSMB, FGFR1OP2, CBFA2T3, UBTF, PTEN, FUS, RAD51C, TRD, NR4A3, TDRP, BCR, APIP, TIMP3, CLTC, COL4A5, NUP107, WNK1, NPM1, GCC2, ZC3H7B, COL3A1, GLRB, CHCHD7, NUTM2A, PAX7, SETBP1, SEC31A, MSI2, MAML2, PDGFRA, EIF3E, MIA2, MLLT11, IRS2, PPL, JAK2, TRA, TMBIM4, MCOLN2, ARFGEF2, TGFBR3, ATF1, COL25A1, GLI1, LMO7, AFF1, TRIM33, NAB2, PDGFRB, DDX10, SAXO6, NDUFAF2, BST1, TP53, MAGI3, PTPRK, TEX28, PRRC2B, GGT5, DEK, UBE2L3, DCAF5, ICOS, FRK, VAPB, INSL6, COL1A1, COMMD10, PRDM16, TAOK1, CUX1, CSGALNACT2, ZMYND11, VWA2, FGFR3, BACH2, CDK5RAP2, PARP15, SYT8, MECOM, RUNX1T1, ATAD3B, RUNX3, THBS1, MN1, TFEB, CDC6, TRAF1, SLC9A8, NUP214, FLI1, SETD1B, TSNAX, PMM2, P2RY8, ADH1B, CD99, KMT2B, CNTRL, DVL2, TAF15, SLC2A1, ATF7IP, MPRIP, RLN1, LMBRD1, HMGA2, MBD1, RNF213, SAMD5, NUMA1, ATIC, NFIB, KTN1, PEX5, TANK, FAS, DLK1, ERBB2, BCAM, CDH11, EML4, AURKA, SBF1, SPAG9, SYT4, TRMT11, SRGAP3, MYBL1, TSC2, ALK, RABEP1, SLC3A2, HGF

Column: ADVS-12-2408420-s002.xlsx-Curated_Gene_fusions-Unnamed_7
Genes (462): DIAPH2, FNBP1, POU1F1, HSPBAP1, BCORL1, GOT1, PRKCI, BCL11A, S100B, BCL11B, TYK2, DACH1, LYN, RARA, KCNMA1, MSANTD3, KIT, CREB1, ST3GAL1, RAD51, COL1A2, IL22RA2, DAZAP1, EGFR, DMRT1, NOL7, RSPO2, NKAIN2, FOXO4, CYP19A1, CAMK2A, RARG, CLCA2, CDX1, AP3S1, GRM4, HMGA2, CSF1, NSMCE2, CREB3L2, PLAG1, NUTM2A, EIF3D, FNDC3B, NEBL, CIC, NFE2, CDK6, BCL3, ANTXR1, SFMBT1, DDIT3, CCDC28A, BCL2L1, TAL1, KIF3B, MECOM, RIN1, NFATC1, SUZ12, BCL2, PER1, ZFPM2, MAF, TET2, CBL, RPS9, TNFRSF1A, GLI1, FEZ1, HMGA1, FAF1, FOXO1, PTEN, SNX9, USP6, MAP3K3, NDRG1, NOTCH1, MBNL1, HOXA10, AKT3, OGDH, GPR137, CEBPA, PBX3, TERT, FLI1, XPO1, ESR1, BCAS3, FRK, BCAS4, ESRRB, TFE3, KRAS, HENMT1, MYO1F, EPS15, ANKRD28, NR4A3, ABI1, USP9Y, PHF23, XRCC1, CDC42EP2, UPK3B, FOXR1, ELL, MYH11, ERBB2, NTRK3, JAK2, CMC4, ETV6, NTRK1, FER, SAMM50, CD302, TP63, PTK2B, MPND, KMT2A, CREBBP, MITF, ZMYM2, CCND3, ATF1, PTPN3, CHD7, OPRD1, MYC, RNF216, QKI, HESX1, GRIA2, RAP1GDS1, BRAF, PRKCD, SLC17A5, NFIB, SKAP1, PKHD1L1, LMO2, RSPO3, CCDC170, VSNL1, HOXA11, PDGFRB, BATF, LITAF, HOXD13, ACVR2A, COBL, SASH1, ACACA, NUP107, AFF1, MAML2, TCL1A, CHST11, PTH, C3orf62, PPARGC1A, MLLT10, SV2B, PRKD1, RBM5, CCND1, PDGFRA, BMI1, TLX3, RLN2, PRDX4, ACTN4, MAP4, PDE8A, ETS1, CD300C, EP300, ACSL4, CTTN, ETV4, RPL22, AKR1A1, MYO18A, MSRB3, MYCN, VCL, ARNT, MET, B2M, GRIK2, CCDC6, DOCK4, MBTPS1, UBA2, CEBPG, MLLT6, NDE1, CNTNAP5, SACM1L, CD4, CAMTA1, PRRC1, IFT88, CREB3L1, BCR, MLF1, FIGLA, FGFR2, MAMLD1, NKD1, B4GALNT3, ARHGAP26, ATXN7, CTNNB1, GPHN, BCL6, ADD3, GRB7, GLIS2, CETN3, PROX1, ZNF217, LMNA, NUP98, BPIFA2, MN1, USP42, MEF2D, NUP214, SSX2, HK1, TEC, PPP2R2C, MAST4, PML, STARD3, DEK, NFYA, BCL2L2, GLRX5, SLC12A1, NCKIPSD, KRT7, LPXN, KDM5A, LPL, NRIP1, MTA1, EWSR1, C2CD3, FHIT, SLC1A2, CREM, EBF1, ETV1, SYK, PSIP1, CDKN1B, TCF3, FGF1, ELN, RAD51B, PSMC3, SUPT4H1, IGF2BP1, SMAP1, TOP2B, HOXB9, DNAH5, MBD1, HOXC13, ERG, SMARCA5, FOSB, PHC2, RAF1, CDX2, SNTB1, E2F1, DISC1, IKZF3, CD274, MLLT3, AFF3, GLYR1, LASP1, ATAD3A, PPHLN1, ABL1, KAT6A, ELMO1, IGH, FANCB, GPATCH3, SKA3, CHD6, NSD1, CD151, TRA, PATZ1, KLF15, GATA1, EFNA5, AFF4, BAIAP2L1, RUNX1T1, ENAH, PAX3, CYP11B2, AIG1, FOXC2, HAS2, TSPO, PKD1L1, AKT2, ELK4, FOXO3, SLC43A3, YY1, ERBB4, CD28, ACSF3, EREG, TXLNA, UHRF1, MAML1, EHMT1, ACSL5, ZNF384, WT1, FOXP1, HOXD11, NTRK2, NCOA2, CEP55, ACSL6, HTRA1, NFE2L2, BCL10, ROS1, PBX1, PRKG1, STAT6, HAUS1, FLNA, SSX1, CAPN12, SASS6, MLLT1, SS18, OPHN1, FN1, ABL2, KIDINS220, PPARA, WWTR1, FGFR1, GTF2H3, CHN1, ELF5, PRKCA, NFATC2, TACC3, ZNF423, PDZRN3, SYNE2, MAML3, KHDRBS3, PDGFB, KLF17, FUS, CEACAM6, PRR12, AURKA, AUTS2, TRPS1, SLC26A11, TCF7L2, HOXA9, RABEP1, NCOA1, AHSG, CDC6, RET, THAP4, EPAS1, MALT1, MECP2, BCOR, NCOA4, PPP1CB, ASXL2, WDFY2, STAT1, CBFA2T3, TFEB, CREB3L3, CEBPE, TCF4, ALK, FGFR3, CNTN1, DDX10, ANLN, CRLF2, FEV, RUNX1, EPOR, MLLT11, COL12A1, CLP1, GPS2, PICALM, SNRNP25, CHMP1A, LGR5, COL17A1, PRAM1, NRG1, CPN2, PTPRR, NUTM1, CITED2, WIF1, CCNB3, FTH1, MELK, TNS3, SPTAN1, PCGF2, CEP170B, KIAA1549L, FLII, MYB, DEPTOR, TRIM11, CD38, RELA, TSPYL2, TAF15, MBTD1, MSH2, SETBP1, SULF2, COX7A2L, CSF1R, PPARG, ME2, DRC9, MAL, ZNF444, FBXO25, AMACR, TNNI2, SOX5, ETV5, PRDM16, AKAP9, FLT3

Column: ADVS-12-2408420-s002.xlsx-Curated_Gene_fusions-Merged_gene_fusions
Genes (568): CNBP, HOXC13, SAMD5, EXPH5, PTPRC, ESRP1, NFIA, TOP2B, SERPINE1, CEP85L, MCM4, TRIM33, CDK6, AGTRAP, RNF213, MYH9, JAZF1, EHD1, NDE1, CRYL1, GCC2, NPM1, MS4A4A, TIMP3, ARID1A, DBX1, FRYL, TPD52L1, UAP1, TGFBR3, DAZAP1, CARS1, ETV6, ABL1, SLC45A2, PPP1R1B, SNX2, GPX4, STIP1, FGFR3, LMBRD1, RABEP1, SET, MKRN1, MACROD1, EIF2AK1, UBE2L3, RUNX3, POLA2, TCF3, SENP6, FBRSL1, PMM2, CDK5RAP2, ATG4C, SH3PXD2A, RUNX1T1, TLX3, GATM, GGT5, PITRM1, BCAM, MLF1, SAXO6, RPN1, MSMB, BEND5, CEP43, RAD51C, NPC1, RAD51B, FOXO1, CTLA4, IGH, EIF2AK3, LY75, ARFGEF2, WDR6, SLC34A2, NUP107, FGFR1OP2, CANT1, TAL1, BST1, EWSR1, LPP, LRP1, CXCR4, ACE, KDR, ATF6, KIF13B, SLC3A2, NOP2, TCF12, RLN1, LMO1, PIEZO2, SLC2A1, EBF1, KLC1, TRIM24, NSD1, KTN1, IKZF1, MBTD1, STAT3, EZR, DLK1, NDUFAF2, IRS2, IRF4, LACTB2, TRAF1, BCL11B, VAV1, FIP1L1, ABL2, CHTOP, VCL, DDX5, COL1A2, TRA, MNX1, E2F1, RRAGB, CDC7, SLC45A3, LCT, VTI1A, TPM3, EPC1, BACH2, AFF1, FLI1, MAML2, CSGALNACT2, HSPA8, CCDC28A, MME, SEC16A, CHIC2, ERG, SH3KBP1, CCND1, NKX2-5, MED13, EXOSC1, COL6A1, ZFTA, NTRK3, ZEB2, NIN, TPM4, FGFR1, TPR, AURKA, LIFR, FOS, RBM6, GOPC, MYC, PAX7, PARD6B, NKX2-1, HSP90AA1, BRD3, PRLR, CDH11, TIAM1, ITGB2, THRAP3, PML, CDKN2D, ATF1, EP300, MLLT3, MLLT10, MEMO1, TNS3, TMBIM4, PTPRK, PRDX1, ZNF384, ACSL3, POR, COMMD10, DCAF5, FRK, LMO2, EIF3E, PIM1, COG5, ZCCHC7, KAT6A, CBFA2T3, NDST2, APOBEC3G, CEBPE, ALK, KLK2, FCHSD1, BIRC3, HERPUD1, PRCC, MLLT1, STAT5B, LASP1, ADH1B, GLRB, MAPRE1, HMGA2, RARA, CHCHD7, ZC3H7B, ZMYM2, LDLR, CCDC88C, TFG, ZC3HAV1L, SYT4, EML1, NAB2, COL6A3, PCM1, GTF2I, NUP214, SPAG9, PPL, GREB1, CLCN6, CD74, BRD4, TSPAN4, TP53BP1, HERC1, TSNAX, MAGI3, GMDS, SRGAP3, FNDC3B, ATIC, PAFAH1B1, MEF2D, BMPR1B, MSN, MYO18A, ITPR2, BIN1, AHI1, ATG7, SHTN1, CREBBP, TSC2, USP15, TFE3, HOOK3, RANBP2, RUNX2, KCNMB4, TAF15, PRDM16, MYO5A, TMEM178B, TCEA1, LRIG3, ZCCHC8, TLX1, H2AX, ATAD3B, CTNNB1, CDKN1A, LRP5, SDC4, NCOR1, RET, FUS, AHRR, ANKRD28, SSBP2, CAMTA1, PWWP2A, XPO1, ING4, BIRC6, LCP1, TRA2B, EXOC4, ATP2B4, RELCH, DDIT3, SYT8, TANK, MYH13, MAP4K3, DGKI, BCL6, SND1, IRX2, CLIP1, SLC44A1, PPFIBP1, COL25A1, SEC31A, NUP98, KDM2A, CLIP4, VGLL4, NOTCH2, YY1, PDGFRB, LMNA, DVL2, PLK5, GAS7, PRKAR1A, COL14A1, SBF1, SETD1B, ZMYND11, PTEN, SERINC3, AFAP1L2, CUX1, ASPSCR1, MSI2, GTF3C2, SQSTM1, MLLT11, CSF3R, PARP15, AGK, ITK, MBD1, THBS1, ZBTB20, CPSF6, TP53, PLEC, RSPO2, DDX1, A2M, EPCAM, KIAA1549, HAS2, ATF7IP, RABGAP1L, AIF1L, ZMYM4, ZDHHC5, PAX5, CEP89, AKAP13, RIC3, INSL6, PDE9A, YPEL5, BLNK, SRSF3, RCC1, IRF2BP2, DISP1, DISC1, KMT2B, PAX3, RBM10, WWTR1, EGF, RNF43, CDC6, EGFR, R3HDM2, NFATC2, TBL1XR1, NUP160, MPRIP, DHX35, MCOLN2, SETBP1, WDR18, MYBL1, CENPK, HTR4, TFEB, GIT2, VGLL2, CRTC1, ACTB, UBR5, CD274, TDRP, RUNX1, NUMA1, NTRK1, ARHGEF12, CCDC6, FN1, CAPZA2, COL1A1, IL3, WNK1, HTN3, PEX5, ESR1, RBM15, ZC3H7A, HGF, SSX2, DCTN1, MEAF6, P2RY8, PPM1B, ZNF207, FOXP1, CNTRL, AQP2, EPS15, NBAS, BCL2, GAB1, PICALM, BCOR, SULF2, OFD1, OR51E2, CXXC4, ZMYND8, IKZF2, TRMT11, NABP1, TET1, UBTF, EML4, SPTBN1, JAK2, TOP3A, OSBPL9, TMPRSS2, YWHAE, MALT1, RPS6KC1, ABI1, SFPQ, CLTC, STRN, SRF, PDGFRA, SMARCA2, LMAN2, CD99, PRKG2, ACTN4, EIF3K, SSX1, ZFPM2, APIP, NDRG1, TRB, BAG4, TADA2A, PRRC2B, PMEL, ARMC10, ACBD5, BCR, LPAR5, TTR, DAB2IP, TRIM27, GOLGA5, STIM1, NT5C2, FGFR2, RAC1, CIC, CYP11B1, CREB3L2, NUTM2A, SCNN1A, NR4A3, VWA2, GOLGB1, HIP1, CCND2, ERC1, NFIC, SYNRG, NSD2, RAF1, RCSD1, ARID1B, INPP5D, IMMP2L, SS18, CIITA, TOM1L2, BRAF, YAP1, TAF1, ICOS, LEO1, MAN2A1, PLAG1, COL3A1, CEACAM7, RNF130, DDX10, SLC9A8, RGS22, BCAS3, DMXL2, ZMIZ1, HIC1, RASSF1, KMT2A, GFPT1, LAMTOR1, OMD, CRTC3, BCAS4, ZSCAN30, FGF3, BCAS1, TAOK1, SS18L1, PAX8, TRIP11, FAM133B, MYB, CREBRF, DDX3X, EXOC6B, VAPB, LSM14A, ELL, TEX28, NKX2-3, MN1, HOXA9, LUC7L3, MYH6, NFKB1, ZBTB16, NRIP1, PLEKHG3, SMOC2, DTX2, MIA2, COL4A5, DTL, NEBL, MECOM, ACTG1, USP9Y, CBFB, LMO7, CDKN2A, KIF5B, NFIB, FAS, ETS2, DEK, GLI1, NONO, FHIT, QKI, TRD, ERBB2

Column: ADVS-12-2408420-s002.xlsx-Curated_Gene_fusions-Unnamed_10
Genes (584): TFEB, MECP2, CAMTA1, MAP4, PCM1, NTRK2, RABEP1, PPARGC1A, RARA, HOXC11, FTH1, ACTB, ELF5, DMRT1, SLC17A5, CHD6, MYH11, ERVW-1, COX6C, MRTFB, NCOA4, ABI1, TOP3A, KIF3B, PCGF2, ETV6, IL3, SMAP1, PRR12, RAD51, JAK2, DAZAP1, MLLT6, RAF1, EGFR, PTEN, HOXD13, BCL2L2, FBXO38, MBTD1, ATF1, CEBPD, ETV1, PRKG1, WT1, CDC6, NFE2L2, CYP39A1, TP63, CHST11, TERT, USP10, ASXL2, PDGFRB, COL12A1, BCL11B, CD151, MAML2, NFATC1, HLF, CIITA, EFNA5, H1-10, NFYA, DDX47, GRIA2, RNF216, AFF4, SASS6, ETV5, TAF15, WDR18, GOLGA3, AK7, NUTM1, CD38, LPXN, MN1, AKT2, MLLT10, MLLT11, FOXR1, CREB1, TET2, TCF3, CT45A2, GOT1, GPR34, DIAPH2, LHX4, MAPRE1, IGH, PFDN4, MYC, ARHGAP26, PRCC, YY1, IL22RA2, NDE1, KRT7, EWSR1, ZFYVE19, ST3GAL1, KCNMA1, PAX3, GPS2, FEZ1, QKI, SV2B, CTNNB1, NUP107, CDX2, S100B, CREBBP, FGF1, PRPF38A, MBTPS1, PRKCD, MTCP1, STAT1, MAML1, DDX10, SP3, CCDC6, UBA2, DAB2IP, BAIAP2L1, ENAH, PDGFB, HMGA2, WWOX, VCL, PDZRN3, BCL2, ABI2, HENMT1, AFF1, NCKIPSD, GPHN, RSPO2, PHF23, HOXA11, AURKA, FN1, ATXN7, FIGLA, USP42, BCR, PDE8B, NSD1, PPARA, CAMK2A, FGFR2, IGF2BP1, LPL, ZNF423, RIN1, VSNL1, AKT3, NRIP1, PML, DEK, ACSL6, TLX1, CD274, GRM4, MAL, RPL8, ATAD3A, C2CD3, IKZF3, CSF1R, CBL, CEP55, RUNX1, MAMLD1, LMO2, PICALM, KDM5A, MLF1, POU1F1, UPK3B, NEBL, HAUS1, HESX1, BRAF, SASH1, TAL1, ARNT, SSX1, CETN3, MYO18A, MBD1, CHIC2, HSPBAP1, EED, PHC2, FOSB, MITF, PRKD1, NT5DC2, MAML3, BCL9, MRPL21, TRIM33, VWF, LYN, FGFR3, CYP11B2, CREB3L2, TEC, MAST4, NECTIN2, GATA1, ERBB2, DDIT3, ESRP1, SORBS2, FBRSL1, WIF1, TCF4, RELA, ATF7IP, SPIB, CYP19A1, LNP1, CEBPB, FLI1, MYO1F, OPHN1, TFE3, COL17A1, SARNP, SSX2, SYNE2, NFIB, DDX6, FOXC2, RARG, DNAH5, B4GALNT3, XRCC1, FAF1, RLN2, ZFPM2, AKR1A1, PTH, LMNA, PRDM16, BCOR, AIG1, FHIT, PPARG, OGDH, MAP3K3, SERINC3, NKD1, CCDC170, PRKCA, ZBTB5, NDRG1, FOXP1, NFE2, GRB7, CD302, TYK2, SETBP1, LASP1, MSRB3, SUGP2, MSH2, RSPO3, HOXC13, PROX1, HOXA10, CIP2A, ELMO1, TSPO, ZMYM2, PTPN3, PLAG1, TRD, LHFPL6, CIC, FRYL, PPP2R2C, EHMT1, PPHLN1, TRPS1, WWTR1, TNFRSF1A, DISC1, PRDX4, TRIM11, CEP170B, PHF1, ETS1, NUTM2B, KLF17, CRLF2, ZMYND11, FOXO4, SFPQ, MYCN, ELK4, KRAS, SNTB1, C3orf62, FLNA, ATN1, PRRC1, FLII, MELK, NOL7, TNS3, KNL1, CEBPA, MYB, MSN, CHMP1A, CDC42EP2, DEPTOR, FUS, EIF3D, RALGPS1, PDE8A, MATR3, PRAM1, MALT1, HOXA9, E2F1, STAT6, VAV1, SH3GL1, ACTN4, GALNS, GPR137, LEUTX, CRTC1, PBX1, RAP1GDS1, CD28, PPP2R1B, TCF12, UHRF1, ELL, GLRX5, BCORL1, FLT3, BCAS3, MEF2D, CDKN2A, EREG, PIM1, TXLNA, SLC1A2, ACSL5, ERG, CEP164, RPS9, EP300, ETV4, KIT, TCF7L2, CCDC28A, FNBP1, FER, CNTN1, TACC3, CEBPG, BCL10, USO1, AUTS2, ACSL4, HAS2, NTRK3, DRC9, ANKRD28, WDFY2, KIDINS220, PKD1L1, SFMBT1, SUPT4H1, TSPYL2, KHDRBS3, BATF, HMGA1, ACACA, IGL, PATZ1, AMACR, KAT6A, ACVR2A, BPIFA2, BMI1, EBF1, ZNF217, CCND1, TOP2B, CCNB3, SKA3, ALK, BCAS4, SSX4, ZNF384, MLLT1, CEBPE, ZCCHC7, SMARCA5, SYCP1, ELN, ASPSCR1, ANLN, MBNL1, NUTM2E, ADD3, LPP, FRK, CHD7, HTRA1, KLF15, CMC4, PRKCI, NUFIP1, ROS1, FANCB, PDS5A, FOXO3, XKR3, ME2, CDK6, RANBP17, H2AX, NCOA1, TLX3, EPAS1, USP6, DOCK4, PSIP1, RBM5, NCOA5, NPM1, XPO1, PTK2B, PDGFRA, SLC26A11, CREB3L3, TCL1A, STARD3, FBXO25, MLLT3, CD300C, POU5F1, ABL1, FNDC3B, MPND, CENATAC, CD4, COBL, KIAA1549L, SNRNP25, KMT2A, TFG, DACH1, TRA, NKAIN2, EPS15, NFATC2, CCND3, SLC12A1, CDKN1B, MET, CCNB1IP1, SAMM50, SUZ12, ARHGDIB, COL1A2, FOXO1, ERBB4, TET1, CPN2, ANTXR1, RUNX1T1, SPTAN1, SS18, SOX5, NTRK1, ID4, CDX1, THAP4, TOP1, MAST1, FCGR2B, GLIS2, EHF, BCL3, FEV, ZNF444, CHN1, AKAP9, PLPP3, CACNA1C, MTA1, CAPN12, GTF2H3, NUTM2A, NR4A3, MAF, NCOA2, PAPOLA, OLIG2, ESRRB, CEACAM6, SYK, CCND2, NOTCH1, TNNI2, BCL2L1, CTTN, NKX2-5, SLC43A3, USP9Y, CLCA2, BCL6, TSHZ2, BCL11A, CLP1, CSF1, AFDN, GPATCH3, HOXB9, SNX9, PKHD1L1, LGR5, AFF3, PBX3, GOLGA5, FGFR1, LITAF, MSANTD3, CITED2, GLI1, AHSG, PER1, GLYR1, CNTNAP5, RAD51B, ACSF3, ABL2, OPRD1, CREM, CD48, NRG1, SKAP1, GRIK2, IRF4, EPOR, SACM1L, AP3S1, EZHIP, ESR1, RPL22, HOXA13, LMO1, HK1, RET, CBFA2T3, COX7A2L, TRB, NSMCE2, PAX5, B2M, HOXD11, PTPRR, NUP214, PSMC3, NUP98, IFT88, CREB3L1, NDC1, SULF2, GAS7, MECOM, PPP1CB
